Paper: PMC7796502
Gene lists read by software from the paper's tables and supplementary files (Rummagene). Names were converted to human gene symbols, whatever the organism studied; row order is not kept.

Column: ijms-22-00471.nxml--Protein
Caption: of STIM1 and Orai1 are discussed in the following and are further summarized in **Table 1**  Regulatory proteins within the calcium-release-activated calcium (CRAC) signalling cascadeCCTSNAP-25SPCA2AmnionlessRHBDL2CalnexinEB1APCUBQLN1RTN4JPH1/2Homer 1aTM203CDK1PMCAVGCCPOSTAKAP79ADCY8
Genes (10): APC, ADCY8, FLVCR2, AKAP5, UBQLN1, SNAP25, CDK1, RTN4, ATP2C2, RHBDL2
